Paper: PMC6434077
Source: Rummagene, which extracts columns of genes from supplementary tables. Genes are given as human symbols even where the study used another organism, and not in the table's order.

Column: bsr-37-bsr20160570.nxml--Genes
Genes (13): CYFIP1, MEF2C, METTL9, TRIP12, NPAS3, SLC7A2, TRPS1, STRC, LPP, CHRNA7, TUBGCP5, WWOX, SLC38A4
